Paper: PMC5819392
Gene lists read by software from the paper's tables and supplementary files (Rummagene). Names were converted to human gene symbols, whatever the organism studied; row order is not kept.

Column: pnas.1710901115.sd05.xlsx-NHRs_in_age_groups-Unnamed_1; pnas.1710901115.sd05.xlsx-NHRs_in_age_groups-Unnamed_14; pnas.1710901115.sd04.xlsx-NHRa_in_INSS_stage-Unnamed_1
Genes (51): AR ESR1 ESR2 ESRRA ESRRB ESRRG HNF4A HNF4G NCOA1 NCOA2 NCOA3 NR0B1 NR0B2 NR1D1 NR1D2 NR1H2 NR1H3 NR1H4 NR1I2 NR1I3 NR2C1 NR2C2 NR2E1 NR2E3 NR2F1 NR2F2 NR2F6 NR3C1 NR3C2 NR4A1 NR4A2 NR4A3 NR5A1 NR5A2 NR6A1 PGR PPARA PPARD PPARG RARA RARB RARG RORA RORB RORC RXRA RXRB RXRG THRA THRB VDR

Column: pnas.1710901115.sd03.xlsx-Sheet_1-Unnamed_2
Genes (155): ACAA2 ACADL ACADM ACADS ACADSB ACADVL ACAT1 ACLY ACO1 ACOX1 ACSL1 ADPGK ALDOA ATP5F1A ATP5F1B ATP5F1C ATP5F1D ATP5F1E ATP5MC1 ATP5ME ATP5MF ATP5MG ATP5MK ATP5PB ATP5PD ATP5PF ATP5PO BPGM COX10 COX11 COX15 COX17 COX4I1 COX5A COX5B COX6A1 COX6B2 COX6C COX7A1 COX7B COX7C COX8A COXFA4 CPT1C CPT2 CS CYC1 DLAT DLD DLST ECHS1 EHHADH ENO1 ENO2 ENO3 FBP1 FH G6PC1 GALM GAPDH GCK GOT1 GPI HADHA HK1 IDH1 IDH2 IDH3A IDH3B MDH1 MDH2 ME1 ME2 MINPP1 MT-ATP6 MT-ATP8 MT-CO1 MT-CO2 MT-CO3 MT-CYB MT-ND1 MT-ND2 MT-ND3 MT-ND4 MT-ND4L MT-ND5 MT-ND6 NDUFA1 NDUFA10 NDUFA11 NDUFA12 NDUFA13 NDUFA2 NDUFA3 NDUFA5 NDUFA6 NDUFA7 NDUFA8 NDUFA9 NDUFAB1 NDUFB1 NDUFB10 NDUFB11 NDUFB2 NDUFB3 NDUFB4 NDUFB5 NDUFB6 NDUFB7 NDUFB8 NDUFB9 NDUFC1 NDUFC2 NDUFS1 NDUFS2 NDUFS3 NDUFS4 NDUFS5 NDUFS6 NDUFS7 NDUFS8 NDUFV1 NDUFV2 NDUFV3 OGDH OGDHL PC PCK1 PCK2 PDHA1 PFKL PFKM PGAM1 PGAM4 PGK1 PGM1 PGM2 PGM3 PKLR SDHA SDHB SDHC SDHD SLC6A1 SUCLA2 SUCLG2 TPI1 UQCR10 UQCR11 UQCRB UQCRC1 UQCRC2 UQCRFS1 UQCRHL UQCRQ
